Paper: PMC6091213
Source: Rummagene, which extracts columns of genes from supplementary tables. Genes are given as human symbols even where the study used another organism, and not in the table's order.

Column: v1.xml-Table_2-Symbol
Genes (20): ACOD1 AK4 CCL20 CCL7 CD69 CLIC4 CXCL10 FLT1 GCH1 IL1A IL23A IL6 ITGB8 MX1 NCR3LG1 PI3 RIN2 SLAMF7 SLC39A8 TNFAIP6
